Paper: PMC12008543
Source: Rummagene, which extracts columns of genes from supplementary tables. Genes are given as human symbols even where the study used another organism, and not in the table's order.

Column: mmc2.docx-1-Supplementary_Table_2_Alterations_per_gene_detected_in_matched_tumor_and_cfDNA_versus_tumor_or_cfDNA_only_N_107
Genes (25): APC, ARID1A, ATM, BRAF, BRCA1, BRCA2, CDH1, CDKN2A, ERBB2, ERBB3, ERCC2, FBXW7, FGFR3, HRAS, KDM6A, KRAS, MLH1, NF1, PIK3CA, PTEN, RB1, SF3B1, TERT, TP53, TSC1
